Paper: PMC9024183
Gene lists read by software from the paper's tables and supplementary files (Rummagene). Names were converted to human gene symbols, whatever the organism studied; row order is not kept.

Column: jgo-33-e29-s003.xls-jgo-33-e29-s003-Unnamed_2
Caption: of 129. INDEL and copy number variation (CNV) patterns were detected, and provided as **Table S3**  Table S3Insertion and deletion (INDEL) and copy number variation (CNV) patterns of 21 patients from Korea University Medical Center
Genes (32): APC, PPARG, GATA3, PTEN, CCNE1, NF1, BRCA2, PIK3R1, TERT, MYC, NOTCH1, RET, MED12, NPM1, STK11, AR, BTK, IGF1R, RB1, MCL1, ATM, TSC1, ARAF, TSC2, CDKN2A, ATP11B, ERBB2, BCL2L1, MSH2, PNP, FGFR3, MYCL

Column: jgo-33-e29-s002.xls-jgo-33-e29-s002-Unnamed_2
Caption: on target was 92.80%. After filtering out the processes, we identified 129 somatic variants (**Table S2**)  Table S2Features of 129 somatic variants of 21 patients from Korea University Medical Center
Genes (35): RB1, SPOP, TSC1, MSH2, CTNNB1, BRCA2, DDR2, TP53, ARAF, NF2, PTCH1, APC, KDR, PTEN, NRAS, ATM, CDKN2A, PIK3R1, TSC2, NF1, PDGFRA, NOTCH1, PIK3CA, WT1, FGFR2, BRCA1, NFE2L2, FBXW7, ERBB4, MTOR, PPP2R1A, GATA3, SMAD4, MDM2, TET2
